Paper: PMC12319410
Source: Rummagene, which extracts columns of genes from supplementary tables. Genes are given as human symbols even where the study used another organism, and not in the table's order.

Column: cd-24-1390_supplementary_table_s10_suppst10.xlsx-Supp_Table_S10-Unnamed_6
Genes (1125): ABLIM1, ABRACL, ACAA2, ACAT2, ACOT7, ACOT9, ACP5, ACTB, ACTG1, ACTR3, ADAM19, ADAR, ADGRE5, ADSL, ADTRP, AHI1, AHNAK, AHSA1, AKAP13, AKAP9, AKIRIN2, AKNA, AKR1A1, ALOX5AP, AMD1, ANAPC11, ANAPC15, ANKRD10, ANKRD12, ANKRD37, ANKRD44, ANP32A, ANP32B, ANP32E, ANXA1, ANXA2, ANXA5, ANXA6, AP2S1, APMAP, APOBEC3C, APOBEC3G, AQP3, ARAP2, AREG, ARGLU1, ARID5B, ARL4A, ARL6IP1, ARL6IP5, ARMH1, ARPC1B, ARPC2, ARPC3, ARPC4, ARPC5, ASB2, ASF1B, ASH1L, ASPM, ATAD2, ATF4, ATF7IP, ATOX1, ATP1B1, ATP1B3, ATP2B4, ATP5F1A, ATP5F1C, ATP5F1E, ATP5IF1, ATP5MC1, ATP5MC2, ATP5MC3, ATP5MF, ATP5MG, ATP5MJ, ATP5PB, ATP5PF, ATP6V1F, AURKB, B2M, BACC1, BACH1, BAG3, BANF1, BANP, BATF, BBLN, BCL2L12, BEX3, BHLHE40, BIRC3, BIRC5, BLOC1S1, BOLA3, BRCA1, BRD2, BST2, BTG2, BTG3, BUB3, C12orf75, C1orf162, CACYBP, CALM3, CAP1, CAPG, CAPZB, CARD16, CARHSP1, CASP1, CAST, CBLB, CBX3, CBX5, CCDC167, CCDC34, CCDC50, CCL4, CCL5, CCNA2, CCNB1, CCNB2, CCND2, CCNL1, CCR6, CCR7, CCR8, CCT8, CD2, CD200, CD27, CD3D, CD4, CD40LG, CD44, CD46, CD5, CD55, CD69, CD7, CD70, CD74, CD82, CD9, CD99, CDC20, CDC25B, CDC45, CDC6, CDCA2, CDCA3, CDCA4, CDCA5, CDCA7, CDCA8, CDK1, CDK2AP2, CDK4, CDK6, CDKN1A, CDKN2A, CDKN3, CDT1, CEMIP2, CENPE, CENPF, CENPH, CENPK, CENPM, CENPN, CENPU, CENPW, CENPX, CEP55, CFL1, CFLAR, CHCHD2, CHEK1, CHI3L2, CHMP1B, CHN1, CIAO2A, CIMAP1B, CISD2, CITED2, CKAP2L, CKAP5, CKLF, CKS1B, CKS2, CLDND1, CLEC2B, CLIC1, CLK1, CLSPN, CMC2, CMPK2, CMTM6, CMTM7, CNIH1, CNN2, CNOT6L, COMMD4, COPE, COPS3, CORO1A, CORO1B, COTL1, COX17, COX5A, COX6A1, COX6B1, COX6C, COX7B, COX7C, COX8A, COXFA4, CPM, CRADD, CREM, CRIP1, CSNK1A1, CSNK2B, CSRNP1, CST7, CSTB, CTLA4, CTSA, CTSB, CTSC, CTSD, CTSW, CUL9, CXCL13, CXCR3, CXCR4, CXCR5, CXCR6, CYC1, CYCS, CYTIP, DBI, DCPS, DCTN3, DCTPP1, DCXR, DDIT3, DDIT4, DDX17, DDX39A, DDX39B, DDX3X, DDX5, DDX60L, DECR1, DEDD2, DEK, DEPDC1B, DHCR7, DHFR, DHRS7, DLGAP5, DNAJA1, DNAJB1, DNAJC9, DNMT1, DNPH1, DTL, DTX3L, DTYMK, DUSP1, DUSP16, DUSP2, DUSP4, DUT, DYNC2I2, DYNLL1, DYNLRB1, EEF1A1, EEF1B2, EEF1G, EGR1, EIF1, EIF2AK2, EIF4A2, EIF4A3, EIF5, EIF5A, ELF1, ELOB, ELOC, EML4, EMP3, ENC1, ENO1, ENTPD1, EPSTI1, ERH, ESCO2, ETFB, ETV7, EVI2B, EXOSC8, EZH2, F2R, F5, FAAH2, FABP5, FAM107B, FAM111A, FAM111B, FAM177A1, FANCI, FAS, FBXO5, FCMR, FDPS, FEN1, FIBP, FKBP1A, FKBP4, FKBP5, FKBP8, FOS, FOSB, FOXP3, FRMD4B, FTH1, FURIN, FUS, FYB1, FYN, GABARAP, GABARAPL2, GADD45A, GADD45B, GALM, GAPDH, GBP1, GBP2, GBP5, GCNT1, GEM, GGA2, GGCT, GGH, GIMAP1, GIMAP4, GIMAP5, GIMAP7, GINS2, GK, GLG1, GLRX, GLUD1, GMFG, GMNN, GNA15, GNG2, GNG4, GNG5, GOLGA8B, GOLGB1, GPCPD1, GPI, GPR183, GPR65, GRINA, GRSF1, GSTO1, GSTP1, GTF2B, GTF3C6, GTSE1, GYPC, GZMA, GZMK, GZMM, H1-2, H1-3, H1-4, H1-5, H2AC11, H2AC12, H2AC13, H2AC14, H2AC16, H2AC17, H2AX, H2AZ1, H2AZ2, H3-3A, H3-3B, H3C2, H3C3, H3C4, H4C3, HADH, HAUS1, HCST, HELLS, HELZ2, HERC1, HERC5, HERC6, HERPUD1, HEXIM1, HIF1A, HINT1, HINT2, HIRIP3, HJURP, HLA-A, HLA-DMA, HLA-DPA1, HLA-DPB1, HLA-DQA1, HLA-DQB1, HLA-DRA, HLA-DRB1, HLA-DRB5, HLA-E, HMGA1, HMGB1, HMGB2, HMGB3, HMGN1, HMGN2, HNRNPA2B1, HNRNPA3, HNRNPAB, HNRNPF, HNRNPR, HP1BP3, HPGD, HPRT1, HS3ST3B1, HSD17B10, HSH2D, HSP90AA1, HSP90AB1, HSPA1A, HSPA1B, HSPA8, HSPB1, HSPD1, HSPE1, HSPH1, HTATIP2, ICA1, ICOS, ID2, ID3, IDH2, IER2, IFI27, IFI27L2, IFI35, IFI44, IFI44L, IFI6, IFIH1, IFIT1, IFIT2, IFIT3, IFIT5, IFITM1, IFITM2, IFITM3, IFRD1, IFT25, IGFBP4, IGFLR1, IKZF2, IKZF3, IL10RA, IL12RB2, IL1R1, IL1R2, IL21R, IL2RA, IL2RB, IL2RG, IL32, IL6R, IL6ST, IL7R, ILF2, IQGAP1, IRAG2, IRF1, IRF7, ISG15, ISG20, ISOC1, ITGA4, ITGAE, ITGAL, ITGB1BP1, ITGB2, ITK, ITM2A, ITM2C, ITPKB, ITPR1, IVNS1ABP, JAK1, JAK3, JPT1, JUN, JUNB, JUND, KAT6B, KDM6B, KIAA0319L, KIF11, KIF20B, KIF22, KIF23, KIF2C, KIFC1, KLF2, KLF6, KLRB1, KMT2A, KNL1, KPNA2, KRT13, KRT14, KRT15, KRT17, KRT19, KRT5, KRT6A, LAIR2, LAP3, LAT, LAYN, LCK, LCP1, LDHA, LDHB, LEF1, LGALS1, LGALS3, LGALS9, LGMN, LIG1, LIMA1, LIME1, LIMS1, LIMS2, LITAF, LMNA, LMNB1, LMNB2, LRR1, LRRFIP1, LSM2, LSM3, LSM4, LSM5, LSP1, LTB, LY6E, LY75, LYPD3, LYST, MACF1, MACROH2A1, MAD2L1, MAD2L2, MAF, MAGEH1, MALT1, MAP1LC3A, MAP3K8, MAPRE2, MAST4, MAT2B, MBNL1, MBP, MCL1, MCM2, MCM3, MCM4, MCM5, MCM6, MCM7, MDH1, MDH2, MEA1, MELK, MFHAS1, MICOS10, MIF, MKI67, MPC2, MRPL11, MRPL18, MRPL27, MRPL37, MRPL51, MRPL52, MRPS34, MRPS6, MT-ATP6, MT-ATP8, MT-CO1, MT-CO2, MT-CO3, MT-CYB, MT-ND1, MT-ND2, MT-ND3, MT-ND4, MT-ND4L, MT-ND5, MT-ND6, MT1E, MT2A, MTCH2, MTHFD1, MTHFD2, MX1, MX2, MYADM, MYBL2, MYL12A, MYL6, MZT1, MZT2A, N4BP2L2, NAA38, NAA50, NAB1, NABP2, NACA, NAMPT, NAP1L1, NAP1L4, NASP, NCAPD2, NCAPD3, NCAPG, NCAPG2, NCAPH, NCDN, NCF4, NCOA7, NDC80, NDUFA12, NDUFA13, NDUFA2, NDUFA3, NDUFA6, NDUFA7, NDUFAB1, NDUFB1, NDUFB10, NDUFB2, NDUFB3, NDUFB6, NDUFB7, NDUFC2, NDUFS6, NDUFS8, NEDD8, NEU1, NFATC1, NFATC2, NFKBIA, NFKBIZ, NHP2, NIBAN1, NICOL1, NINJ1, NKG7, NKTR, NMB, NME1, NME2, NONO, NOP53, NOP58, NOSIP, NPDC1, NR3C1, NR4A1, NR4A2, NSD2, NUCB2, NUCKS1, NUDT1, NUDT21, NUDT5, NUF2, NUSAP1, NUTF2, OAS1, OAS2, OAS3, OASL, OAZ1, ODC1, OGA, OGT, ORC6, OSBPL8, OST4, P2RY8, PA2G4, PABPC1, PAFAH1B3, PAICS, PAIP2, PARK7, PARP1, PARP9, PASK, PBXIP1, PCED1B, PCLAF, PCNA, PCSK7, PDAP1, PDCD1, PDCD5, PDE3B, PDE4B, PDE4D, PDIA6, PEBP1, PER1, PERP, PFN1, PGAM1, PGK1, PGLS, PHF11, PHF19, PHLDA1, PHLDB3, PIK3R1, PIM2, PIM3, PIN1, PITPNC1, PKM, PKMYT1, PLAAT4, PLAC8, PLIN2, PLK1, PLK3, PLP2, PLSCR1, PMAIP1, PMVK, PNISR, PNP, PNRC1, POLD2, POLR2E, POLR3K, POMP, POP7, PPDPF, PPIA, PPIF, PPIH, PPM1G, PPM1K, PPP1CA, PPP1CC, PPP1R10, PPP1R15A, PPP1R18, PPP2R5C, PPP4C, PRC1, PRDM1, PRDX1, PRDX2, PRDX3, PRDX5, PRELID1, PRF1, PRKCH, PRRC2B, PRRC2C, PSMA1, PSMA2, PSMA4, PSMA5, PSMA6, PSMA7, PSMB1, PSMB10, PSMB2, PSMB3, PSMB6, PSMB8, PSMB9, PSMC3, PSMC5, PSMD8, PSME1, PSME2, PTGER4, PTMA, PTMS, PTPN13, PTPN22, PTPRC, PTPRCAP, PTTG1, PVALB, RAB11FIP1, RAB27A, RAB33A, RAB9A, RAC1, RAC2, RACGAP1, RAD21, RAD51, RAD51AP1, RAD51C, RALA, RALGAPA1, RALY, RAN, RANBP1, RANBP2, RBBP4, RBBP7, RBBP8, RBM17, RBM25, RBM39, RBM5, RBPJ, RBX1, REL, RFC2, RFC4, RFTN1, RGCC, RGS1, RGS10, RGS2, RHBDD2, RHOA, RHOC, RHOG, RIGI, RNASEH2A, RNASEH2B, RNASEH2C, RNASET2, RNF19A, RNF213, ROMO1, RORA, RPA3, RRM1, RRM2, RSAD2, RSRP1, RTKN2, RTRAF, RUNX3, S100A10, S100A11, S100A2, S100A4, S100A6, S100A8, S100A9, S1PR1, SAE1, SAMD9, SAMD9L, SAMHD1, SARAF, SAT1, SATB1, SBDS, SC5D, SCAND1, SDF4, SEC11C, SEC14L1, SEC61G, SELENOH, SELENOW, SELL, SEM1, SEMA4D, SERF2, SERPINB9, SERTAD1, SESN3, SET, SF1, SF3B1, SFN, SFT2D1, SGO1, SH2D1A, SH2D2A, SH3BGRL, SH3BGRL3, SH3TC1, SHCBP1, SHFL, SHMT2, SIRAL2, SIRPG, SIVA1, SKA2, SKAP1, SLA, SLA2, SLBP, SLC1A4, SLC25A46, SLC25A5, SLC2A3, SLC38A2, SLC3A2, SLC5A3, SLC7A5, SLC9A9, SMC1A, SMC2, SMC3, SMC4, SMCHD1, SMCO4, SMG1, SMS, SNRNP25, SNRPA, SNRPB, SNRPC, SNRPD1, SNRPD3, SNRPE, SNRPF, SNRPG, SNX9, SOCS3, SOD1, SON, SOX4, SP100, SP110, SPATS2L, SPC25, SPCS2, SPOCK2, SQSTM1, SRGN, SRP14, SRP9, SRRM2, SRRT, SRSF11, SRSF3, SRSF7, SSBP1, SSNA1, SSRP1, STAM, STARD7, STAT1, STAT3, STAT4, STING1, STK17B, STK4, STMN1, STOML2, SUB1, SUMO2, SUMO3, SURF4, SYNE2, SYNGR2, SYTL3, TACC3, TACSTD2, TAGAP, TAGLN2, TALDO1, TAP1, TBC1D4, TBCB, TC2N, TCF19, TCF7, TECR, TENT5C, TFDP1, TGFB1, TGOLN2, THADA, TIFA, TIGIT, TIMELESS, TIMP1, TK1, TM9SF2, TMA7, TMEM106C, TMEM123, TMEM140, TMEM160, TMEM258, TMPO, TMSB10, TMSB4X, TNF, TNFAIP3, TNFRSF18, TNFRSF1B, TNFRSF4, TNFRSF9, TNFSF10, TNFSF8, TNFSF9, TNIK, TNRC6B, TOB1, TOP2A, TOX, TOX2, TPGS2, TPI1, TPM3, TPM4, TPP1, TPX2, TRA2B, TRAF1, TRAF3, TRAPPC1, TRIB2, TRIM22, TROAP, TSC22D3, TSPAN5, TSPO, TSPYL2, TSTD1, TUBA1A, TUBA1B, TUBA1C, TUBA4A, TUBB, TUBB2A, TUBB4B, TUBG1, TXN, TXNDC17, TYMP, TYMS, UBB, UBC, UBE2B, UBE2C, UBE2E3, UBE2I, UBE2L6, UBE2T, UCP2, UGP2, UHRF1, UQCC2, UQCRC1, UQCRH, UQCRQ, USP1, USP15, USP18, USP36, VDAC1, VDAC3, VIM, VMP1, VPS13C, VPS29, VPS37B, WDR1, WDR83OS, WIPF1, WSB1, XAF1, XBP1, XRCC5, YBX1, YEATS4, YPEL5, YWHAB, YWHAE, YWHAH, YWHAQ, ZBTB32, ZBTB38, ZC3H12D, ZC3HAV1, ZDHHC12, ZEB2, ZFAND2A, ZFAND5, ZFP36, ZFP36L1, ZFP36L2, ZNF292, ZNF331, ZWINT

Column: cd-24-1390_supplementary_table_s14_suppst14.xlsx-Supp_Table_S14-Unnamed_6
Genes (871): ABLIM1, ACAA2, ACAP1, ACAT2, ACOT7, ACP5, ACTB, ACTG1, ACTN4, ADAR, ADGRE5, AFAP1, AHI1, AHNAK, AHSA1, AKAP5, AKNA, AKTIP, ALOX5AP, AMD1, ANAPC11, ANKRD37, ANP32B, ANP32E, ANXA1, ANXA2, ANXA5, ANXA6, AOAH, AP2S1, APOBEC3C, APOBEC3G, APOBEC3H, AQP3, AREG, ARGLU1, ARHGAP25, ARHGAP9, ARID5B, ARL4A, ARPC1B, ARPC2, ARPC3, ARPC5, ASB2, ASF1B, ASPM, ATAD2, ATAD5, ATF3, ATF4, ATP10D, ATP1A1, ATP1B3, ATP2B1, ATP5F1C, ATP5F1D, ATP5IF1, ATP5MC1, ATP5MC2, ATP5MC3, ATP5MF, ATP5PF, AURKB, AUTS2, BACC1, BACH2, BAG3, BANF1, BARD1, BATF, BBLN, BEX3, BHLHE40, BIRC3, BIRC5, BLOC1S1, BRCA1, BRD2, BST2, BTG2, C12orf75, CACYBP, CALM3, CAMK4, CAP1, CAPG, CAPZB, CARD16, CARHSP1, CARS1, CBX3, CBX5, CCDC167, CCDC34, CCDC57, CCL3, CCL4, CCL4L2, CCL5, CCNA2, CCNB1, CCNB2, CCNL1, CCR6, CCR7, CCT4, CD27, CD28, CD38, CD3D, CD3G, CD4, CD44, CD5, CD52, CD55, CD63, CD69, CD7, CD70, CD74, CD82, CD96, CDC20, CDC25B, CDC42EP3, CDC45, CDC6, CDCA2, CDCA3, CDCA4, CDCA5, CDCA7, CDCA8, CDK1, CDK4, CDKN1A, CDKN2A, CDKN3, CDT1, CENPE, CENPF, CENPH, CENPK, CENPM, CENPN, CENPU, CENPW, CENPX, CFL1, CHCHD2, CHEK1, CHMP1B, CHMP5, CHN1, CHORDC1, CHST12, CIAO2A, CITED2, CKAP2L, CKLF, CKS1B, CKS2, CLIC1, CLIC3, CLK1, CLSPN, CMC1, CMPK2, CMTM7, CNIH1, CNOT2, CORO1A, CORO1B, COTL1, COX5A, COX6A1, COX6C, COX8A, CRIP1, CSF1, CSNK2B, CSRNP1, CST7, CSTB, CTLA4, CTSA, CTSC, CTSD, CTSW, CXCL13, CXCR4, CXCR6, CYSTM1, DBI, DCTN3, DCTPP1, DCXR, DDIT3, DDIT4, DDX39A, DDX3X, DDX60, DDX60L, DEDD2, DEK, DHFR, DKK3, DLGAP5, DNAJA1, DNAJB1, DNAJC9, DNMT1, DNPH1, DOCK10, DOK2, DRAP1, DTL, DTX3L, DTYMK, DUSP1, DUSP2, DUSP4, DUT, DYNC2I2, DYNLL1, EEF1A1, EEF1B2, EEF1G, EEF2, EGR1, EIF1, EIF2AK2, EIF3E, EIF3L, EIF4A2, EIF4A3, EIF5, ENC1, ENO1, ENTPD1, EPSTI1, ERH, EVL, EZH2, EZR, FAAH2, FABP5, FAM111A, FAM111B, FAM177A1, FANCI, FASLG, FBXO5, FCMR, FDCSP, FDPS, FEN1, FEZ1, FIBP, FKBP1A, FKBP4, FKBP5, FLT3LG, FOS, FOSB, FOSL2, FOXP1, FOXP3, FRMD4B, FTH1, FURIN, FUS, FXYD5, FYB1, G3BP2, GADD45B, GALNT2, GAPDH, GBP1, GBP5, GEM, GGCT, GGH, GIMAP4, GIMAP7, GINS2, GK, GLIPR2, GLUD1, GMNN, GNG2, GNG5, GNLY, GPI, GPR171, GPR183, GPR25, GPR65, GSTK1, GSTP1, GTF2B, GTSE1, GZMA, GZMB, GZMH, GZMK, GZMM, H1-2, H1-3, H1-4, H1-5, H2AC11, H2AC12, H2AC13, H2AC14, H2AC16, H2AC17, H2AC20, H2AX, H2AZ1, H2AZ2, H3-3B, H3C2, H3C3, H3C4, H4C3, HADH, HAVCR2, HELLS, HELZ2, HERC5, HINT2, HIRIP3, HJURP, HLA-DMA, HLA-DPA1, HLA-DPB1, HLA-DQA1, HLA-DQB1, HLA-DRA, HLA-DRB1, HLA-DRB5, HMGB1, HMGB2, HMGB3, HMGN1, HMGN2, HMGN3, HNRNPA2B1, HNRNPA3, HNRNPF, HNRNPR, HOPX, HP1BP3, HPRT1, HSH2D, HSP90AA1, HSP90AB1, HSPA1A, HSPA1B, HSPA8, HSPB1, HSPD1, HSPE1, HSPH1, ICAM2, ICOS, ID2, ID3, IDH2, IDS, IER2, IFI16, IFI27L1, IFI27L2, IFI35, IFI44, IFI44L, IFI6, IFIH1, IFIT1, IFIT2, IFIT3, IFIT5, IFITM1, IFITM2, IFNG, IFNGR1, IFRD1, IFT25, IGFLR1, IKZF2, IKZF3, IL2RA, IL2RB, IL32, IL7R, IL9R, INSIG1, IRF1, IRF7, IRF9, ISG15, ISG20, ITGAE, ITGB1, ITGB1BP1, ITGB2, ITGB7, ITM2A, ITM2C, IVNS1ABP, JAML, JPT1, JUN, JUNB, JUND, KDM6B, KIF11, KIF15, KIF22, KIF23, KIF2C, KIFC1, KIR2DL1, KIR2DL3, KIR2DL4, KIR3DL1, KIR3DL2, KLF2, KLF3, KLF6, KLRB1, KLRC1, KLRC2, KLRC3, KLRD1, KNL1, KRT15, KRT17, KRT19, KRT5, KRT6A, KRT86, LAG3, LAP3, LAT, LAYN, LCP1, LCP2, LDHB, LDLRAD4, LEF1, LGALS1, LGALS3, LGALS9, LIG1, LIMA1, LIME1, LITAF, LMNA, LMNB1, LRR1, LRRFIP1, LSM2, LSM3, LSM4, LSM5, LSP1, LTB, LY6E, LY9, MACROH2A1, MAD2L1, MAD2L2, MAF, MAGEH1, MAPRE2, MARCKSL1, MATK, MCL1, MCM2, MCM3, MCM4, MCM5, MCM6, MCM7, MEA1, MIDN, MIF, MIS18BP1, MKI67, MRPL11, MRPL18, MRPL51, MRPL52, MT-ND2, MT-ND4, MT1E, MT1F, MT1X, MT2A, MTHFD1, MTHFD2, MX1, MX2, MYADM, MYL12A, MYL6, MYLIP, MYO5B, MYO7A, MZT2A, MZT2B, NAA38, NAB1, NAMPT, NAP1L1, NAP1L4, NASP, NCAPD2, NCAPG, NCAPG2, NCAPH, NCAPH2, NCR3, NDC80, NDUFA11, NDUFA12, NDUFA2, NDUFA7, NDUFB2, NDUFB3, NDUFS6, NDUFS8, NDUFV2, NEU1, NFKB1, NFKBIA, NFKBIZ, NHP2, NINJ1, NKG7, NME1, NME2, NMI, NOP53, NOP58, NOSIP, NR3C1, NR4A1, NR4A2, NRM, NSD2, NSG1, NSMCE1, NT5C3A, NUB1, NUCB2, NUCKS1, NUDT1, NUDT21, NUF2, NUSAP1, NUTF2, OAS1, OAS2, OAS3, OASL, ODC1, ORC6, OSTF1, P2RY8, PA2G4, PABPC1, PACSIN2, PARK7, PARP10, PARP12, PARP14, PARP9, PASK, PBX4, PBXIP1, PCLAF, PCNA, PDCD1, PDCD5, PDE3B, PDE4A, PDE4D, PDE4DIP, PDIA6, PERP, PFN1, PGAM1, PGK1, PHF11, PHF19, PHLDA1, PHLDB3, PIK3AP1, PIK3R1, PIM1, PIM2, PIN1, PKM, PKMYT1, PLAAT4, PLAC8, PLCXD2, PLK3, PLP2, PLPP1, PLSCR1, PMAIP1, PNISR, PNP, PNRC1, PPDPF, PPIA, PPM1K, PPP1CA, PPP1R10, PPP1R15A, PPP1R2, PRC1, PRDX3, PRDX5, PRDX6, PRELID1, PRF1, PRNP, PSIP1, PSMA2, PSMB2, PSMB3, PSMB8, PSMB9, PSMC3, PSMD8, PSME2, PTGER4, PTMA, PTMS, PTPN22, PTTG1, RAB11A, RAB27A, RAB8B, RAC2, RACGAP1, RACK1, RAD21, RAD51, RAD51AP1, RALA, RALY, RAN, RANBP1, RARA, RASGEF1B, RASGRP1, RASGRP2, RBBP4, RBBP7, RBBP8, RBCK1, RBPJ, RBX1, REL, RESF1, RFC2, RFC4, RGCC, RGS1, RGS2, RHBDD2, RHOA, RHOB, RIGI, RILPL2, RIN3, RNASEH2A, RNASEH2B, RNASEH2C, RNF213, RORA, RPA3, RRM1, RRM2, RSAD2, RSRC2, RSRP1, S100A10, S100A11, S100A2, S100A4, S100A6, S100A8, S100A9, S1PR1, SAC3D1, SACK1D, SAE1, SAMD9, SAMD9L, SAT1, SATB1, SC5D, SEC14L1, SELENOH, SELL, SELPLG, SEM1, SERTAD1, SESN3, SFN, SGO1, SH2D1A, SH2D2A, SH3BGRL3, SHFL, SHISA5, SHMT2, SIRPG, SIVA1, SKA2, SLA2, SLBP, SLC16A3, SLC1A4, SLC1A5, SLC25A5, SLC27A2, SLC2A3, SLC38A2, SLC4A7, SLC7A5, SMC1A, SMC2, SMC3, SMC4, SNAP47, SNRNP25, SNRPA, SNRPB, SNRPC, SNRPD1, SNRPD3, SNRPE, SNRPF, SNRPG, SNX9, SOD2, SOX4, SP100, SP110, SPC25, SPOCK2, SQSTM1, SRGN, SRP9, SRSF5, SRSF7, SSH1, SSRP1, STAT1, STING1, STMN1, STOM, SUB1, SUMO2, SYNE2, SYNGR2, SYTL2, SYTL3, TACC3, TAGAP, TAGLN2, TALDO1, TAP1, TBC1D4, TC2N, TCF19, TCF7, TCP1, TFDP1, TGFB1, TIGIT, TIMELESS, TK1, TMEM106C, TMEM123, TMEM14B, TMEM14C, TMEM43, TMPO, TMSB10, TMSB4X, TNF, TNFAIP3, TNFRSF18, TNFRSF25, TNFRSF4, TNFRSF9, TNFSF10, TNFSF4, TNFSF9, TOB1, TOB2, TOP2A, TPI1, TPM4, TPT1, TPX2, TRA2B, TRIM22, TROAP, TSC22D3, TSEN54, TUBA1A, TUBA1B, TUBA1C, TUBA4A, TUBB, TUBB2A, TUBB4B, TXNIP, TYMP, TYMS, TYROBP, UBB, UBC, UBE2C, UBE2L6, UBE2S, UBE2T, UBXN11, UCP2, UHRF1, UQCC2, UQCRH, UQCRQ, USP1, USP18, USP36, VCAM1, VIM, WDR1, XAF1, XCL1, XCL2, YBX1, YEATS4, YPEL5, YWHAH, ZBP1, ZBTB32, ZC3H12A, ZC3HAV1, ZFAND2A, ZFAND5, ZFP36, ZFP36L1, ZNF683, ZNFX1, ZWINT, ZYX

Column: cd-24-1390_supplementary_table_s18_suppst18.xlsx-Supp_Table_S18-Unnamed_5
Genes (96): ABI3, ADGRG1, AHR, AKR1C3, APOC2, AREG, ARPC2, C12orf75, C1orf21, CAPG, CCL3, CCL4, CCL4L2, CCR7, CD38, CD8A, CKLF, CLIC3, CMC1, CSF1, CSF2, CST7, CTSC, CX3CR1, CXCR6, CYBA, DSTN, EFHD2, ENC1, FCGR3A, FGFBP2, FOS, FOSB, GEM, GNG2, GPR183, GZMA, GZMB, GZMH, GZMM, HSPB1, ID3, IGFBP7, IL4I1, IL7R, IRF1, ITGB2, ITM2C, KIR2DL3, KIR3DL1, KIT, KLRF1, KRT81, KRT86, LDLRAD4, LGALS3, LIME1, LMNA, LTB, MYADM, NINJ1, NKG7, NSMCE1, P2RY8, PLAC8, PLEK, PLPP1, PRF1, PRSS23, PTGDS, PTPRE, RAB29, RASA3, RBPJ, RGCC, S100A4, S1PR5, SELPLG, SOX4, SPINK2, SPON2, SYNE1, SYNE2, TCF7, TGFBR3, TLE5, TMSB10, TNFRSF18, TNFRSF1B, TRAF4, TSC22D3, TTC38, VIM, XCL1, XCL2, ZEB2
